Source: Rummagene, which extracts columns of genes from supplementary tables. Genes are given as human symbols even where the study used another organism, and not in the table's order.

Genes (63): ADAMTSL1, ADAMTSL4, BGN, CALR, CCN1, CCN2, CD248, CLU, COL12A1, COL15A1, COL16A1, COL18A1, COL1A1, COL1A2, COL2A1, COL3A1, COL4A1, COL5A1, COL5A2, COL6A1, COL6A2, COL6A3, COL8A1, COLEC12, CST3, DCN, ECM1, EMILIN2, FBLN1, FBLN2, FBLN5, FBN1, FLRT2, FN1, GLG1, GPC1, HSPG2, HTRA1, ITGB1, LAMA4, LAMB1, LAMB2, LAMC1, LOXL2, MFAP5, PKM, POSTN, PXDN, SCARA3, SERPINE2, SOD1, SPARC, SPON2, TGFBR3, THBS1, THSD4, TIMP1, TIMP2, TNC, TNXB, VCAN, VTN, WNT5A
Column: 13023_2023_3007_MOESM2_ESM.xlsx-ECM_Sig-Unnamed_1
Caption: protein matches with statistically significant (P < 0.05) changes are presented in Supplemental Table (**B**)  Supplemental Table B

Genes (1678): AARS2, ABCA8, ABCC1, ABCD1, ABHD11, ABHD16A, ABR, ACAA1, ACAA2, ACAD10, ACAD9, ACADVL, ACAT1, ACAT2, ACBD3, ACE, ACIN1, ACO1, ACO2, ACOT13, ACOT7, ACOT9, ACOX2, ACP1, ACP2, ACSF3, ACSL1, ACSS2, ACTL6A, ACYP1, ADA, ADAM10, ADAM9, ADAMTSL1, ADAMTSL4, ADAR, ADD3, ADH5, ADIRF, ADPGK, AFG2A, AGK, AGL, AHCTF1, AHNAK2, AIDA, AIMP1, AIP, AK3, AK4, AKAP12, AKR1C1, AKR1C2, AKR1C3, AKR1D1, AKR7A2, AKT1S1, ALDH2, ALDH3A2, ALDH3B1, ALDH4A1, ALDH6A1, ALDH7A1, ALDH9A1, ALYREF, AMDHD2, AMPD2, AMPH, ANGPTL2, ANKFY1, ANKRD17, ANO10, ANTXR2, ANXA5, ANXA6, AOX1, AP1B1, AP2A1, AP2B1, AP2M1, AP3B1, AP3M1, AP4B1, APEX1, API5, APLP2, APMAP, APOB, APOD, APOL2, APOOL, APPL2, APRT, ARCN1, ARF6, ARFGAP3, ARHGAP17, ARHGAP21, ARHGDIB, ARHGEF1, ARHGEF17, ARHGEF2, ARHGEF7, ARL2BP, ARL3, ARL6IP4, ARL8A, ARMCX3, ARNT, ARPC2, ARPC5, ARSB, ASAH1, ASB6, ASF1A, ASMTL, ASNS, ASPA, ASPH, ASS1, ATAD3A, ATAD3B, ATF7IP, ATIC, ATL1, ATL3, ATP13A3, ATP1B3, ATP2B1, ATP2B4, ATP2C1, ATP5F1A, ATP5F1C, ATP5F1D, ATP5PB, ATP5PD, ATP5PO, ATP6AP1, ATP6V0A1, ATP6V0D1, ATP6V1A, ATP6V1B2, ATP6V1C1, ATP6V1F, ATP8B2, ATP9A, ATRX, ATXN10, ATXN2L, B4GALT1, BACC1, BAD, BAG2, BAG4, BCAR1, BCAT1, BCKDHA, BCL7C, BCLAF1, BDH2, BGN, BLVRA, BLVRB, BMS1, BPGM, BPNT1, BTF3, BTF3L4, BUB3, BYSL, C11orf98, C1R, C1orf122, CACNA2D1, CAD, CALCOCO1, CALD1, CALR, CALU, CAMK1, CAMK2D, CAND1, CAP2, CAPG, CAPN1, CAPN2, CAPN5, CAPNS1, CAPRIN1, CARD19, CARS1, CARS2, CAV1, CAVIN2, CAVIN3, CBFB, CBR1, CBX5, CCAR1, CCAR2, CCDC124, CCDC22, CCDC25, CCDC93, CCN1, CCN2, CCND1, CCT3, CCT4, CCT5, CCT7, CCT8, CD109, CD248, CD2BP2, CD36, CD47, CD59, CD9, CDC16, CDC50A, CDC5L, CDH11, CDH13, CDH2, CDIPT, CDK1, CDK16, CDK4, CDK5RAP3, CDK6, CDK7, CDK9, CDKN2A, CDV3, CEMIP, CEMIP2, CEP170, CEP43, CES1, CES2, CFDP1, CFL1, CHAMP1, CHD4, CHLSN, CHMP4A, CHP1, CHPF, CHUK, CIAO2B, CIRBP, CKB, CLCN7, CLIC2, CLINT1, CLMP, CLN5, CLPP, CLPTM1, CLTB, CLTC, CLU, CMPK1, CNN2, CNN3, CNOT2, CNOT3, CNP, COG4, COIL, COL12A1, COL15A1, COL16A1, COL18A1, COL1A1, COL1A2, COL2A1, COL3A1, COL4A1, COL5A1, COL5A2, COL6A1, COL6A2, COL6A3, COL8A1, COLEC12, COMMD3, COMMD5, COPA, COPB1, COPS7B, COPS8, CORO1B, CORO1C, CORO7, COX4I1, COX7A1, CPNE3, CPOX, CPQ, CPSF1, CPSF6, CPSF7, CPT1A, CPT2, CRABP2, CRAT, CREB1, CRIP2, CROT, CRYAB, CRYZ, CS, CSE1L, CSNK2A2, CSPG4, CSRP1, CSRP2, CST3, CSTF1, CTBP2, CTH, CTNNA2, CTNNB1, CTNNBL1, CTNND1, CTSB, CTSD, CTSL, CUL1, CUL2, CUL7, CXCL12, CYB5A, CYB5R1, CYB5R3, CYBRD1, CYC1, CYP51A1, CYSTM1, DAB2IP, DARS1, DCBLD2, DCK, DCN, DCTPP1, DCUN1D5, DCXR, DDR2, DDRGK1, DDT, DDX17, DDX18, DDX21, DDX25, DDX31, DDX39A, DDX39B, DDX42, DDX47, DDX5, DDX54, DECR1, DEK, DGKA, DHCR24, DHRS7, DHRS7B, DHX15, DHX16, DHX36, DHX9, DIAPH2, DIMT1, DIS3, DLD, DLST, DMAP1, DNAAF5, DNAJC13, DNAJC5, DNAJC8, DNASE2, DNM1, DNM3, DNPH1, DOCK11, DOK1, DPF2, DPH1, DPP4, DPY30, DPYD, DPYSL3, DRAP1, DRG1, DUSP3, DUT, DYNC1H1, DYNC1LI1, EBNA1BP2, ECHS1, ECI2, ECM1, EDC4, EDF1, EEA1, EEF1B2, EEF1E1, EEF1G, EEF2, EEFSEC, EFHD2, EFL1, EFTUD2, EGFR, EHD1, EHD2, EHD3, EHHADH, EIF1AD, EIF2A, EIF2AK2, EIF2S1, EIF2S2, EIF2S3, EIF3A, EIF3C, EIF3G, EIF3J, EIF3M, EIF4A1, EIF4A3, EIF4B, EIF4E2, EIF4G1, EIF4G2, EIF4H, EIF5, EIF5A, EIF6, ELAVL1, ELOC, ELP3, EMD, EMG1, EMILIN2, EML1, EML2, EML4, ENAH, ENDOD1, ENDOG, ENPP1, EOGT, EPG5, EPHA2, EPHX1, EPM2AIP1, EPS8, EPS8L2, ERAP1, ERGIC1, ERGIC2, ERLEC1, ERLIN1, ERLIN2, ERO1A, ESYT2, ETFA, ETFB, ETFDH, ETHE1, EVA1A, EWSR1, EXOC1, EXOC3, EXOC4, EXOC6B, EXOC7, EXOSC1, EXOSC10, EXOSC6, EXOSC7, F10, F2, F2R, FABP3, FAH, FAHD1, FAHD2A, FAM114A2, FAM120A, FAM20B, FAM3C, FAM8A1, FAP, FAR1, FARP1, FARSB, FAU, FBL, FBLIM1, FBLL1, FBLN1, FBLN2, FBLN5, FBN1, FBXL18, FBXO3, FCHO2, FCHSD1, FDFT1, FDXR, FGD4, FGFR1, FIG4, FKBP15, FKBP3, FKBP4, FKBP9, FLNA, FLOT1, FLOT2, FLRT2, FLYWCH2, FN1, FNDC3B, FRG1, FRMD4A, FRMD6, FRMD8, FSCN1, FTO, FUBP1, FUBP3, FUCA1, FUCA2, FUS, FYCO1, FYTTD1, FZD2, G3BP1, G6PD, GAA, GALM, GALNT1, GALNT2, GALT, GAMT, GART, GAS1, GAS6, GBA1, GBE1, GCLM, GCN1, GDI1, GEMIN5, GET3, GET4, GFM1, GFM2, GFPT1, GHITM, GIGYF2, GK, GLA, GLB1, GLG1, GLMN, GLRX, GLT8D1, GLTP, GLUD1, GLUL, GM2A, GMPR, GMPR2, GMPS, GNAI3, GNAS, GNE, GNG2, GNL3, GNS, GOLGA2, GOLGA3, GOLGA5, GOLGB1, GOLM1, GOLM2, GOT1, GPC1, GPD2, GPHN, GPHRA, GPI, GPS1, GPSM1, GRHPR, GRN, GRPEL1, GRSF1, GRWD1, GSN, GSR, GSTM1, GSTM2, GSTM3, GSTO1, GTF2E1, GTF2F1, GTF2F2, GTF2I, GTF2IRD2B, GTF3C5, GTPBP6, GUK1, GYS1, H1-1, H1-10, H1-4, H1-5, H2AZ1, H2BC11, H2BC12, H4C1, HACD4, HACL1, HADH, HADHA, HADHB, HARS1, HAUS4, HBA1, HBD, HCFC1, HDDC2, HDGF, HDLBP, HEATR1, HEATR6, HEBP1, HEBP2, HEG1, HEMK2, HERC4, HEXA, HEXB, HEXIM1, HIBADH, HIBCH, HINT3, HK1, HK2, HLA-E, HM13, HMGA2, HMGB1, HMGB2, HMGB3, HMGCS1, HNMT, HNRNPA0, HNRNPA2B1, HNRNPA3, HNRNPAB, HNRNPC, HNRNPH3, HNRNPK, HNRNPLL, HNRNPR, HNRNPU, HNRNPUL1, HPCAL1, HPS6, HS2ST1, HSD17B10, HSD17B4, HSD3B7, HSDL2, HSPA12A, HSPA1A, HSPB1, HSPB6, HSPB7, HSPG2, HSPH1, HTATSF1, HTRA1, HYOU1, IARS1, IARS2, ICAM1, IDH2, IDH3A, IDH3B, IDUA, IFIT3, IFITM3, IFT25, IGF2BP3, IGF2R, IGFBP3, IGFBP4, IGFBP7, IK, IKBIP, IKBKB, IKBKG, IL13RA2, ILF2, ILF3, IMMT, IMP4, IMPDH1, IMPDH2, INPP1, INPPL1, INTS13, INTS2, INTS5, INTS7, IPO4, IPO7, IRAK4, IRF2BP2, IRF2BPL, ISCU, ISLR, ITGA11, ITGA2, ITGA5, ITGB1, ITGB3, ITGB5, ITGBL1, ITPR2, ITPR3, ITPRIPL2, IVD, IVNS1ABP, JAK1, JAM3, JPT1, JPT2, KARS1, KCTD13, KDM1A, KDSR, KHDRBS3, KHSRP, KIF13A, KIF1C, KIF3B, KLC1, KLC4, KLHL22, KPNA3, KTN1, KYAT3, L3HYPDH, LACTB2, LAMA4, LAMB1, LAMB2, LAMC1, LAMTOR2, LAMTOR3, LAP3, LARP1, LARP4, LARS2, LCLAT1, LCMT1, LCP1, LDHB, LEO1, LIG3, LIMA1, LIMD1, LIMS1, LIN7C, LLGL1, LMAN2L, LMCD1, LMNB1, LMNB2, LMO7, LOC102724594, LOXL2, LOXL4, LPAR1, LPIN1, LPP, LRP1, LRPPRC, LRRC15, LRRC32, LRRC40, LRRC59, LRRC8C, LSM14A, LSM3, LSM4, LTA4H, LUC7L2, LUC7L3, LXN, LYPLA2, LYPLAL1, LYRM4, MACROD1, MAGED2, MAGOH, MALT1, MAN1A1, MAN2B1, MAN2B2, MANBA, MAOA, MAP2K2, MAP2K3, MAP3K4, MAP4, MAP7D1, MAP7D3, MAPK1, MAPK3, MAPRE1, MAPRE3, MARCKS, MARK2, MAT2A, MATR3, MAVS, MBD2, MCCC1, MCM3, MCM4, MCM5, MCM7, MCRIP1, MCU, MDC1, ME2, MECR, MED1, MED23, MED25, MEPCE, MFAP5, MFGE8, MGAT1, MGLL, MGST1, MGST3, MIA2, MICAL1, MICU1, MIOS, MLEC, MME, MOV10, MPC2, MRI1, MROH1, MRPS11, MRPS15, MRPS18B, MRPS2, MRTO4, MSH2, MSH6, MT-ND5, MTA1, MTA2, MTCH1, MTCH2, MTDH, MTHFD1, MTHFD2, MTMR6, MTR, MVD, MVP, MXRA5, MXRA7, MYBBP1A, MYCBP2, MYG1, MYH14, MYH9, MYL12B, MYL6, MYL9, MYO1B, MYO1C, MYO1D, MYO1E, MYO1G, MYO6, MYOF, NAA25, NACA, NADSYN1, NAE1, NAGLU, NAPA, NARS1, NASP, NAT10, NAV1, NAXE, NCAM1, NCAPD2, NCAPG, NCBP1, NCBP2, NCEH1, NCK2, NCLN, NCS1, NDST1, NDUFA10, NDUFA11, NDUFA13, NDUFA6, NDUFA7, NDUFA9, NDUFB11, NDUFB3, NDUFB4, NDUFB8, NDUFC2, NDUFV1, NEDD1, NEFL, NEK7, NELFA, NELFE, NENF, NES, NEXN, NFIC, NFYC, NHERF2, NHSL2, NIBAN1, NIFK, NIP7, NIPSNAP1, NIT2, NKIRAS1, NNT, NOB1, NOL9, NOLC1, NOP2, NOP58, NOTCH2, NPC1, NPC2, NPEPPS, NPTN, NQO1, NSA2, NSF, NSFL1C, NSUN5, NT5C, NT5E, NTMT1, NTPCR, NUBP2, NUCB2, NUCLEOLIN, NUDC, NUDCD1, NUDT21, NUDT3, NUFIP2, NUMA1, NUMB, NUP107, NUP153, NUP155, NUP188, NUP214, NUP43, NUP88, NUP93, NUP98, NXF1, OAT, OBSL1, OCIAD1, ODF2L, OGDH, OPTN, OS9, OSBPL11, OSBPL1A, OSBPL3, OSBPL5, OSGEP, OSTC, OXA1L, OXCT1, OXSR1, P2RX4, P3H4, P4HA1, P4HA2, PA2G4, PABPC1, PABPN1, PAFAH1B3, PAICS, PAK2, PALLD, PAPOLA, PARG, PARP1, PARP4, PAWR, PC, PCBP2, PCCB, PCM1, PCNA, PCNP, PCNT, PCOLCE, PCYOX1, PCYT2, PDAP1, PDCD4, PDCD6IP, PDE12, PDGFRB, PDHA1, PDHB, PDIA4, PDLIM4, PDLIM5, PDLIM7, PDP1, PDXDC1, PDXK, PDZD8, PELP1, PES1, PEX3, PFAS, PFKL, PFKM, PFN1, PGD, PGM1, PHAX, PHB1, PHF3, PHF5A, PHGDH, PHKA2, PIK3C3, PIN4, PIR, PITRM1, PKM, PLA2G15, PLA2G4A, PLBD2, PLCD1, PLCG1, PLD2, PLD3, PLEC, PLEKHO2, PLG, PLPP1, PLPP3, PLSCR4, PMPCA, PNN, PNO1, POFUT2, POGLUT3, POLDIP3, POLR1A, POLR2A, POLR2B, POP1, POR, POSTN, POTEF, PPA1, PPCS, PPFIBP1, PPIB, PPID, PPIG, PPIH, PPL, PPM1F, PPM1G, PPP1CA, PPP1R10, PPP1R12A, PPP1R12C, PPP1R18, PPP1R7, PPP1R8, PPP1R9B, PPP4C, PPP4R2, PPP4R3A, PPT1, PRCP, PREP, PREPL, PRKAA1, PRKAG1, PRKCSH, PRKDC, PRKRA, PRMT1, PRMT5, PROCR, PRPF19, PRPF40A, PRRC2A, PRRC2C, PRRX1, PRUNE2, PRXL2C, PSAP, PSIP1, PSMB5, PSMB8, PSMB9, PSMD4, PSME1, PSME3, PSME3IP1, PSPH, PTBP1, PTBP2, PTDSS2, PTGFRN, PTGIS, PTK7, PTMS, PTP4A2, PTPN11, PTPN12, PTPN13, PTPRA, PTPRK, PUF60, PUM1, PUM3, PUS7, PXDN, PXK, PYCR1, PYGB, PYGL, PZP, QDPR, QKI, QPRT, RAB11B, RAB18, RAB21, RAB23, RAB2B, RAB32, RAB5C, RAB9A, RABGAP1L, RAC2, RACK1, RAD21, RAD23B, RAI14, RALY, RAN, RANBP1, RANBP2, RANBP9, RAP1GDS1, RAPGEF2, RASSF2, RBBP4, RBFOX2, RBM10, RBM12, RBM12B, RBM14, RBM15, RBM22, RBM25, RBM39, RBM4, RBM42, RBM8A, RBMX, RBPMS, RCC1, RCC2, RCL1, RCN3, RDH10, RDH11, RDH14, RECK, REEP3, RETSAT, RFC1, RFC2, RFC4, RGP1, RIDA, RING1, RIOK1, RIOK2, RIPK3, RIPOR1, RMDN1, RMDN3, RNASET2, RND3, RNF170, RNH1, RNPEP, ROBO1, RPA1, RPAP1, RPAP3, RPF2, RPL10A, RPL11, RPL12, RPL13, RPL14, RPL15, RPL17, RPL18, RPL18A, RPL22, RPL22L1, RPL23A, RPL24, RPL27, RPL3, RPL30, RPL32, RPL34, RPL37A, RPL38, RPL39, RPL4, RPL5, RPL6, RPL7, RPL7A, RPLP0, RPLP2, RPN1, RPN2, RPP30, RPRD1A, RPRD2, RPS12, RPS13, RPS14, RPS15A, RPS16, RPS18, RPS19, RPS20, RPS23, RPS25, RPS26, RPS27A, RPS3, RPS3A, RPS4X, RPS5, RPS6, RPS7, RPS8, RPS9, RPSA, RPUSD2, RRAS, RRAS2, RRBP1, RRM2B, RRP12, RRP9, RRS1, RTF2, RTN1, RUFY1, RUVBL2, RXRA, S100A10, S100A16, S100A4, SACM1L, SAFB, SAFB2, SAMHD1, SARM1, SARNP, SART1, SASH1, SCAF4, SCAMP3, SCARA3, SCARB2, SCO2, SCP2, SCPEP1, SCRN1, SDC1, SDF4, SDHA, SDHB, SEC16A, SEC23A, SEL1L, SELENBP1, SELENOH, SEMA7A, SEPTIN9, SERBP1, SERPINB2, SERPINB8, SERPINB9, SERPINE2, SERPINH1, SET, SF1, SF3A1, SF3A3, SF3B1, SF3B2, SF3B3, SF3B4, SF3B6, SFXN1, SFXN3, SGCD, SGSH, SGTA, SH2D4A, SH3BP4, SH3GLB1, SHC1, SHPK, SIGMAR1, SIRT5, SKIC8, SLC12A2, SLC17A5, SLC1A4, SLC1A5, SLC25A1, SLC25A11, SLC25A12, SLC25A13, SLC25A20, SLC25A22, SLC25A3, SLC25A4, SLC2A1, SLC35B2, SLC35E1, SLC38A2, SLC3A2, SLC44A1, SLC67A1, SLC7A5, SLIT3, SMARCA2, SMARCB1, SMARCC2, SMARCE1, SMC2, SMC4, SMC5, SMC6, SMPDL3A, SMU1, SND1, SNRNP200, SNRNP70, SNRPA1, SNRPB, SNRPD1, SNRPD2, SNRPD3, SNTB2, SNW1, SNX1, SNX12, SNX21, SNX27, SNX33, SNX5, SNX6, SNX8, SNX9, SOD1, SOD2, SORBS3, SORCS2, SPARC, SPATS2L, SPG21, SPHK1, SPIRE1, SPON2, SPR, SPTBN1, SPTBN2, SPTLC1, SQOR, SRCAP, SREK1, SRM, SRP14, SRP68, SRP9, SRPK1, SRPK2, SRPRA, SRPX, SRR, SRRM1, SRRM2, SRSF1, SRSF11, SRSF2, SRSF5, SRSF6, SRSF7, SSH1, SSH3, SSRP1, ST13, STAG1, STAG2, STARD9, STAT1, STAT2, STAT3, STAT6, STEAP4, STIM1, STING1, STIP1, STK4, STMN1, STRN, STX12, STX16, STX7, STX8, STXBP1, STXBP2, STXBP3, STXBP5, SUB1, SUCLA2, SUCLG1, SUCLG2, SUFU, SUGP2, SUGT1, SUMF1, SUMF2, SUN1, SUPT16H, SUPT5H, SVEP1, SVIL, SWAP70, SYNC, SYNCRIP, SYNE3, TAGLN, TAGLN2, TALDO1, TANGO6, TAOK3, TAPBP, TAPBPL, TARS1, TBC1D5, TBCE, TBL3, TCEA1, TCERG1, TCIRG1, TCOF1, TCP1, TENM2, TES, TEX10, TGFB1I1, TGFBR3, THBS1, THOC2, THRAP3, THSD4, THUMPD1, TIAL1, TIGAR, TIMM22, TIMM8A, TIMP1, TIMP2, TK2, TKT, TLN1, TMCO1, TMED4, TMED5, TMEM109, TMEM119, TMEM126A, TMEM131, TMEM214, TMEM237, TMEM35A, TMEM9B, TMLHE, TMPO, TMT1A, TMTC3, TNC, TNFAIP2, TNFRSF10B, TNS1, TNXB, TOM1L2, TOMM70, TOP2B, TOX4, TP53BP1, TPBG, TPM4, TPP1, TPR, TPRG1L, TPRKB, TRA2A, TRA2B, TRAPPC8, TRIM28, TRIM33, TRIM6, TRIOBP, TRIP10, TRIP13, TRMT112, TRPM4, TRPS1, TSFM, TSN, TSPAN3, TSPO, TTLL12, TTYH3, TXNRD1, TXNRD2, TYMP, U2SURP, UACA, UBA3, UBAP2L, UBE2I, UBE2V1, UBTF, UBXN1, UBXN7, UCHL3, UCHL5, UFL1, UGDH, UGP2, UQCC1, UQCRC1, UQCRC2, USP10, USP9X, UTP14A, UTP15, UTP20, UTP6, UXT, VAMP7, VANGL1, VARS1, VASP, VAT1, VCAN, VCPIP1, VDAC1, VDAC2, VPS11, VPS16, VPS18, VPS26A, VPS26C, VPS29, VPS35, VPS35L, VPS39, VPS41, VPS53, VTI1B, VTN, WARS2, WASHC4, WASHC5, WBP11, WDR41, WDR46, WDR48, WDR77, WDR82, WDR91, WFS1, WIPF1, WIPI1, WLS, WNT5A, XPNPEP1, XPO1, XPO5, XPOT, XRCC1, XRCC5, XRCC6, XRN2, XTBD1, YARS1, YBX1, YBX3, YIPF3, YIPF4, YIPF5, YLPM1, YTHDF2, YTHDF3, ZC3H15, ZC3H7A, ZC3HAV1, ZC3HC1, ZDHHC20, ZFP36L1, ZFPL1, ZFYVE21, ZFYVE26, ZMPSTE24, ZNF326, ZNF346, ZNF512, ZNF598, ZRANB2
Column: 13023_2023_3007_MOESM1_ESM.xlsx-All_Proteins_Sig-Unnamed_1
Caption: analyzed by nano LC/MS and analyzed by full scan. Data were analyzed using Scaffold DI**A**  Supplemental Table A

Genes (10): BGN, COL12A1, COL2A1, COL3A1, COL5A1, COL5A2, COL8A1, FLRT2, LOXL2, POSTN
Column: 13023_2023_Article_3007.nxml--Proteins_Increased_in_vEDS
Caption: Fold changes in vEDS samples versus normal fibroblasts are reported (Table **2**)  Human ECM Degradation qPCR ArraymRNA Target SymbolMMP1COL11A1COL4A1COL6A3BGNCOL6A1DMDBMP4ADAMTS4FN1GAPDHCOL7A1COL18A1PCOLCELAMB1LAMA2BMP1LTBP2LAMB2COL1A1CTSSCOL5A1ADAM15LAMA5CAPN2COL1A2MMP2CASTCEACAM8COL3A1TIMP2NONOSERPINH1ADAMTS5NCSTNSPP1HTRA1LDHACAPN3MMP14ADAM17CD44PPIHA2MCOL5A2CAPN1ADAM10CASP3LAMC2NID1LUMSPARCDCNTIMP1HSPG2LAMC1PSEN1COL14A1ADAM12VCANLAMA1LAMA3PLGCOL4A5COL4A3NTN4PPCFBN1MMP12LAMB3CAPN10ADAMTS1CAPN9ACANMMP3

Genes (10): ADAMTSL4, CLU, DCN, SERPINE2, SPON2, TGFBR3, THSD4, TIMP1, TNXB, VTN
Column: 13023_2023_Article_3007.nxml--Unnamed_3

Paper: PMC10768281
